Paper: PMC12514258
Source: Rummagene, which extracts columns of genes from supplementary tables. Genes are given as human symbols even where the study used another organism, and not in the table's order.

Column: 41398_2025_3616_MOESM1_ESM.docx-2-Cell_cluster
Genes (10): C9, C7, C2, PLAC8, C12orf57, SUPT20H, C5, C3, C6, C4A
